Paper: PMC4859332 (part 5 of 5)
Gene lists read by software from the paper's tables and supplementary files (Rummagene). Names were converted to human gene symbols, whatever the organism studied; row order is not kept.

Column: mmc1.xlsx-Murine_tissue_spec_SIG-SP_RPM
Caption: Supplementary material
Genes (680): MITF, SKP2, PDLIM4, ABCC5, ANGPTL3, ARRDC3, KLRC1, ANO6, CLSTN1, DMPK, TTYH2, NR1D1, COL19A1, FGF1, CLOCK, ABCB6, ZFP90, CD302, SDC3, LPIN2, TRIM41, ABTB3, PRDM1, VAMP5, IL18BP, PRDX1, C1QB, LAP3, ETS2, ARL4D, CPQ, PRKN, TRIM47, ERBB2, PPARG, TSPAN15, HPGD, IFFO1, IL1R1, DNAJC15, FAM167A, SLC46A1, TSKU, RAB20, GCNT1, CCL24, TFEC, ZDHHC1, LMBR1, RAB3IL1, ATP6V0A1, SBF2, ABCB4, AKIRIN2, LRP12, GBP4, BMAL1, ACSL3, UNC13B, ARRB2, SLC7A7, RHOC, RPS6KC1, CEP290, SLC5A11, UGCG, ADAMTS9, TCTN3, RASA1, GSAP, MERTK, CASP12, ALOXE3, ADRB1, IGF1, CD99L2, SIRPA, FSTL4, ASRGL1, COQ10A, GTF2IRD1, DNAJB13, FAN1, SPECC1L, GLIS3, DHRS3, TANC2, GFRA2, NOS1, CNDP2, CENPO, BTAF1, NAE1, PPARGC1B, KIF19, HPN, DLG2, BHLHE41, IL1A, RNF17, CELA1, GALNT6, SLCO2B1, ZBTB4, LEPROT, NFIA, SNX8, DOCK4, ABCA1, NUAK1, TYW3, FKBP9, CFLAR, UBTD1, RABGGTB, DNAJB7, SLC22A17, SIPA1L1, STK39, PDGFRL, KCNJ9, TJP1, IL10RB, HYCC1, SLC15A3, CANX, CKLF, HJURP, FBLIM1, FAM13A, HYAL1, OSBPL1A, NRIP1, RGL1, MAP4K3, ARL6IP1, FPR1, MRC1, ZMYM6, FLCN, RIMS3, BCO2, KCNJ16, SEMA6D, CRIM1, SNX7, BATF2, TBC1D2B, PYGB, ASAH1, SAMD4A, ABCG1, SLC39A8, PTPRK, CD48, HCFC2, RAB34, DMWD, P2RX4, GDPD1, SLC25A31, CLEC6A, DOCK9, FBXO30, TLR4, PGAP1, UTY, CTSD, MCC, ABHD12, CMKLR1, AATF, PLEKHM2, TLE1, SNX11, KCNK13, SAT2, CACNB4, CPEB3, RXRA, MAFG, RNASE12, EPHX1, TMEM26, ADHFE1, PKP4, SLC48A1, MAN2A1, ETV5, RIPK3, VEZT, MOGAT1, RABGGTA, ADGRE1, ORC5, EPOR, BTG2, MICAL2, STK3, CREG1, ARHGAP39, PCED1B, SLC16A9, GALNT3, MAG, DHRS1, MAFB, BLVRA, LYPLAL1, C4B, TGM1, OPTN, MS4A7, USHBP1, FLACC1, PILRA, CLN3, ALG13, PSMA8, CRYZ, SPIC, KCTD6, KBTBD12, LRP6, ENGASE, ADA, MCF2, B4GALT4, PAOX, APOC1, SLCO2A1, ACOT11, ZFP69, PLEKHM1, PLPBP, CD14, CD82, SERPINE1, PRPS1L1, KIDINS220, ACOT1, DSE, BBS7, SLC15A2, TSPAN4, WWP1, BTBD19, DMXL2, ASAH2, SMC1B, SLC8A1, SFXN2, VPS37B, LRRN3, GAPVD1, PYROXD2, CFP, TEP1, INPP4B, APOE, CTSF, ARHGAP25, TXNRD1, CERK, ENPP1, TBC1D22A, ZDHHC2, RNF103, DST, SLC25A36, CD5L, ACTN1, ALDH18A1, MVB12B, NR1H3, NR2F6, NFASC, TNFRSF11A, WDFY3, BMPR1A, ITGAD, CEMIP2, SCAMP5, ITGB5, MYO9A, PRRG1, SLC45A4, POSTN, CALCRL, FAH, SLC39A10, CD55, SLC1A3, RIT1, RGL3, IGSF8, P2RX7, GPC4, GPR65, MCFD2, P4HA1, PBX3, TNFRSF14, MCCC1, TMX1, KCNQ1, VAV2, BLVRB, GCLM, CMTM3, MGAT5, CNKSR3, LGMN, GLUL, TMTC1, MMP13, GAS6, ALOX15, CBLN1, DYRK2, SNAP47, CHD7, YAF2, ETV1, AMZ1, INCENP, RAB38, TIMD4, DENND1A, TADA2A, TC2N, PRMT2, KCNA2, LMBRD2, DOCK7, NCOA4, CABLES1, MAST4, FRMD4B, FJX1, NAGK, GBGT1, ANGPTL4, ARHGAP26, DYSF, COMT, CMBL, BANK1, SGTB, KLF15, RUSC2, ATP13A3, GSTA4, PLPP3, DLC1, SNX6, DIP2C, SLC20A1, SLC40A1, IL18, WDR12, SLC25A33, LMBRD1, TPRA1, PDE4D, MAVS, HBEGF, HEBP1, SLC7A8, UAP1L1, SLC38A6, MAPK8, SGK1, MARCO, CD163, UCP3, LEPR, ABCC3, NUDT12, GABBR1, AXL, UNC5A, TMEM126B, PRPSAP2, C1QC, VTA1, FNIP1, TCF7L2, AKR1B10, C2, RCC1, TMEM65, MYOM1, DCBLD1, ABCD3, TNFSF18, TPPP, AGO3, VPS41, TPP1, MFSD11, HS3ST2, RREB1, HS6ST1, C6, VCAM1, VSIG4, AGMO, SLIT1, F11R, ARHGAP10, NIPA1, ERMP1, SELENOP, EPHB6, ABHD17C, EHD1, HACD3, SNX13, PSD3, DRAM2, ULK2, PER2, PACC1, PKD2, CYB5R1, PPM1N, MAF, RYK, ACP2, SNTA1, TCEAL1, CORO2B, SUCLG2, ARSG, SLC16A10, KSR2, COL14A1, SLC39A12, TMEM140, PITPNC1, QTRT2, PIKFYVE, S1PR3, MYO7A, NCK1, A4GALT, CTNND1, POR, EPN2, SNED1, DYNLT4, GPATCH2, PECR, PITPNM2, LGALS3BP, TDRKH, PALB2, ADAMDEC1, FKBP14, LAPTM4A, EPHA4, SCN1B, MBLAC1, CSF1R, ACOT4, ARHGAP12, RNF2, THRB, TMEM178A, RENBP, KIF13B, ABL1, JUP, SNUPN, CDC42EP2, HFE, PRG4, SEMA6A, KCNJ10, EID3, SLC11A1, SLC30A1, SLC17A5, NOS1AP, ALDH1L1, ITM2B, MYBPC1, APPL2, TK2, SOCS5, ANXA9, FMN1, PLD3, GPD1, RCBTB2, ATP8A1, LRP5, RNF141, GSDME, OTUB2, FSD2, TTC21B, PDGFC, CAMK1, MYLIP, CRACR2B, HMOX1, MTR, PLK3, ARL10, ADCY3, CPNE4, ST6GALNAC2, ZCCHC14, NID2, CD68, ARL14, SNX25, ITGA9, TTC12, KLF7, LIPA, FZD8, RNF135, PLOD1, MICU3, RIC3, TRNAU1AP, ING4, NR1D2, WSB2, POGLUT3, MANBAL, ACSS1, CLEC1B, CCDC93, SLC9A9, COX16, ENPP2, KLRC2, AGAP1, NDFIP1, TTC28, PHYHD1, SLC43A2, C5AR2, PRNP, TATDN3, SLC13A3, SLC45A3, TMCC3, PLA2G15, DDIT4, ZHX2, ALDH7A1, SGPL1, ACRBP, LPCAT2, SLC29A1, SNX24, PLCL1, CEP68, MRTFB, PLA2G2D, HCAR2, SLC6A1, MYO10, GNA12, ANK2, DNASE2, HPGDS, APH1B, PALD1, AAGAB, SRXN1, CEPT1, TMEM14C, CD200R1, TSLP, PTPRM, CPT1B, COPZ2, ATP10D, USP12, CCR3, LUZP1, C1QA, MFSD1, ERLIN2, IMPACT, CTTN, COLGALT1, ASPA, BEND6, UBD, CPNE8, PTPN9, OPLAH, HPRT1, COPA, PPP1R9A, CP, TECPR2, TFPI, TMEM141, PCOLCE2, EHBP1, CRIP2, MPZL1, CD300E, CMTM4, LRP2BP, DCAF6, FEZ2, MS4A14, TMEM87B, IMPDH1, PIGZ, MRAP, INF2, SNX31, PER3, PTGS1, PCYOX1, ARHGEF12, DGKI, PLXNA1, SGIP1, KIF1B, PIK3R1, ARHGEF2, TMEM37, ENTPD1, USP21, TMEM208, PLA2G4A, MMD, PAQR9, SLC12A7, FER, CAPNS2, SLC7A2, WTIP, FHOD1, SMAGP, ATXN1, TEF, TPCN2, GJA1, MMP27, KIF16B, WDFY2, IGSF10, NBEA, TBXAS1, STARD5, OAF, SASH1, CLEC2D, FCGRT, BTN3A3, SLC38A7, TNS3, DAGLB, IFI27, PTGIS, LRP4, LILRA5, CPEB4, STX12, PDE4DIP, SLC6A6, VSIG10L, VPS26C, LGR4, RAVER2, SH3BGRL2, NINJ1, ADAP2
